Paper: PMC12272670
Source: Rummagene, which extracts columns of genes from supplementary tables. Genes are given as human symbols even where the study used another organism, and not in the table's order.

Column: TEMI_14_2528536.nxml-Table_2-Cytokines_pg_mL
Genes (15): IL7, IL10, IL18, IL5, IL17A, CCL5, IL27, IL22, IL31, CCL2, IL6, IL15, IL13, IL4, CXCL10
